Source: Rummagene, which extracts columns of genes from supplementary tables. Genes are given as human symbols even where the study used another organism, and not in the table's order.

Genes (133): ABCD3, ACOX2, ACTN2, AKTIP, ALG2, ARF6, ARHGAP15, ARL2, ASNS, ASRGL1, ATP10A, ATP23, ATP2B3, ATXN1, AURKA, BCAT2, BMAL1, C5AR1, CACNG8, CACTIN, CALM3, CATIP, CATSPERB, CAV1, CCL3, CD34, CD36, CD40, CDC42, CLEC2A, COX7A2L, CPEB1, CTAGE15, CTDSP1, CUL2, DHX34, DUSP22, EIF3I, FBXO38, FEV, FZD5, HEG1, HOOK1, HYAL2, IRS1, IRX3, JUP, KCNAB2, KDR, KIRREL1, LACRT, LAMP2, LIN28A, LYN, MBD2, MELTF, MET, MRC1, MSN, MST1R, NECTIN1, NHEJ1, NOS1, NR2C1, NUCKS1, NUCLEOLIN, NUP210L, NUP37, OR13J1, OR51A4, P2RY1, PAX1, PCM1, PEAK3, PKM, PPCS, PPEF2, PPP1R14D, PPP2CA, PSAP, PSMA6, PTGER4, PTK2, RARA, RASL11A, RECQL5, RELB, RFX5, RPS10, RPS4Y1, RTRAF, S100A14, SDC4, SERPINB8, SFTPD, SHLD2, SHTN1, SKI, SLA2, SLC41A2, SLC7A14, SMPD1, SMPD3, SOCS3, SOCS5, SOCS6, SOX3, STK31, SYNJ2BP, THPO, TIMP2, TMPRSS3, TNFAIP3, TNIP2, TNN, TNP2, TPH1, TRIM11, TRPC5, UBE2D2, UGP2, ULK1, UNC13C, USP10, VAMP2, VAMP8, VASP, VIM, VIP, WIPF3, WNK4, YWHAE, ZP3
Column: bt-30-1-98-supple2.xlsx-GO_BP-Unnamed_797

Genes (135): ACKR3, ACOX3, ACSF2, ADGRB1, AGPS, ALG9, ANOS1, AP1AR, AR, ARF6, ASAH2, ASNS, ATAD5, BHLHE41, BMP5, BTG4, CACNA2D1, CACNG7, CARD11, CARTPT, CBFB, CCL7, CCNT1, CD83, CEACAM1, CLEC12B, CLEC4A, CNOT6, CPNE5, CTAGE15, CUL1, DDIT4, DEFB131A, DGAT1, DPF2, DUSP16, EIF3J, EPS8L2, FAAP24, FAM50A, HES5, IFT52, IQGAP1, ITSN1, KCNF1, KCNH7, KPNA1, LAPTM4B, LPL, LTF, LYN, MARF1, MAS1, MAST4, MAVS, MGMT, MICB, MID1IP1, MST1R, MTA1, MTNR1B, NALF1, NECTIN2, NKD2, NOTCH1, NR2C2, NTSR1, OR51A2, PAGR1, PAXBP1, PDCL3, PDE3A, PDGFB, PLA2G1B, PLEKHA1, POLR1E, PPP2R1A, PPP2R2D, PSMA7, PSME1, PTGIS, PTH, PTK2, PTPN2, RAD23B, RERE, RING1, RNF20, ROCK2, RPRD1B, RPS11, RPS5, RRAGD, RRN3, RSPH1, SCG2, SDCBP, SERPINE1, SERPINI1, SF3B6, SH2D1A, SKIL, SLC25A27, SMDT1, SMYD2, SMYD3, SNCA, SNIP1, SNX3, SOX9, STMN1, STXBP1, SYK, TARM1, TBC1D8B, TBPL1, TIAM1, TIMP3, TMEM175, TOP2A, TRAF6, TRIM11, TRIM36, TRIM8, TSG101, UBA5, UBE2D3, ULK2, UQCRB, VEGFA, VLDLR, VSNL1, WDR75, YWHAG, ZNF335
Column: bt-30-1-98-supple2.xlsx-GO_BP-Unnamed_798

Genes (134): ABHD17B, ADGRB3, AHI1, ALG13, APPL2, ATP2B4, ATP6V0B, BAP1, BBS4, BCL2, BCL3, BLID, BMAL1, BMP2, CACNB2, CACNG6, CALCR, CASQ1, CCL11, CCR2, CD84, CDC73, CLEC7A, CUL1, CXCL12, DEGS1, DNAI2, EIF4G3, EXO1, FOXP3, GBF1, HAND1, HAUS7, HEG1, HERPUD1, IL23A, ISL1, KARS1, KAT6A, KCNG1, KLF4, KNG1, KPNB1, LCAT, LRP1, LY6G6D, MAD2L1, MCM7, MEAF6, METTL3, MIF, MIPEP, MT-CO2, MT3, MUL1, MYB, NAA40, NCAPG2, NDEL1, NECTIN4, NEDD4, NEURL1, NEUROG3, NPY, NR2C2, NSD2, ODF2L, OR13C2, OTUD4, OVOL2, PDCL3, PDGFRA, PHLDA2, PIK3CA, PPFIA3, PPIL1, PPP4R4, PRDM9, PSEN1, PSMB1, PSME2, PTGS2, RAB35, RAF1, RALA, RC3H2, REST, RNF207, RPS12, RPS6, RPTOR, SCT, SECISBP2, SEMA3F, SHC1, SIX1, SLC24A1, SLC24A3, SLC25A14, SLC27A1, SLC4A7, SLC6A4, SMC3, SNCG, SNX4, SOCS1, SOX10, SPAG9, SULT1A3, TAC1, TARS2, TBX4, TESMIN, TIMP2, TLR3, TMEM176A, TRH, TRIM36, TRPC5, TWSG1, UBE2E1, UMODL1, UQCRC1, URAD, USP38, UTP15, VEGFC, VPS4B, VTN, WDFY1, YTHDF2, ZC3H15, ZFP91, ZNF207
Column: bt-30-1-98-supple2.xlsx-GO_BP-Unnamed_799

Genes (137): ADGRB1, ANTXR1, ATP1A1, ATXN3, AVPR1A, B4GALT3, BAG3, BBS4, BCL11A, BCL6, BDH2, BECN2, BMI1, BMP6, BNIP3, BTG2, C1QBP, C2CD4B, CACNB3, CALM1, CAMK2B, CASQ2, CASS4, CATSPERB, CAV1, CCL13, CCL2, CCNE2, CCT3, CD180, CD40, CDH23, CDK11A, CDK5RAP1, CEP83, CITED1, COL20A1, DCAKD, ESRP1, EXOSC3, FEZF1, FOXQ1, HDAC3, HDAC7, HSD3B7, IL22RA1, IL23A, IRX3, ITGA2, KALRN, KCNAB3, KDR, KPNA1, KPNA2, LCK, LEPROT, LGMN, LGR4, LRP5, MAVS, MBP, ME1, METTL16, MIER1, MLLT3, MTCP1, MTNR1B, MYH6, MYRF, NDNF, NDRG4, NFKBID, NOTCH3, NR4A3, NRXN3, NUP85, OAZ1, OR1L6, OR2T2, PARP16, PIK3CB, PKD2L1, PLCH2, PLXNA3, POGLUT1, PPBP, PRIM1, PRKD1, PRKN, PTH1R, PTK6, RAB11A, RAB1B, RAB33B, RASGRF1, RELA, RFX2, RPS13, RPS7, RUBCN, SBK2, SCIN, SFMBT1, SH3BP5L, SH3GL2, SHC1, SHMT1, SIX3, SLC12A5, SLC26A5, SLC4A8, SMAD3, SNX6, SOX11, SPEM1, SUPV3L1, TACR3, TLR4, TNFSF13, TNKS, TNN, TRIM39, TRPC6, TRPV4, TSC1, TSHR, TXN, UBE2E2, UQCRC2, USP32, VANGL2, VTN, WIZ, WNT5A, ZFYVE28, ZNF622, ZNF830
Column: bt-30-1-98-supple2.xlsx-GO_BP-Unnamed_800

Genes (136): ACVR1, ADIPOQ, ALMS1, ANKRD13A, ARHGAP22, ASPN, ASS1, ATP23, ATP6V1E2, AVPR2, B3GALT4, BMP3, BMP7, BTC, C1QTNF12, CACNG8, CAMLG, CASS4, CAV3, CBL, CCL11, CCL24, CCNT2, CD36, CD38, CD81, CITED1, CNOT11, COG3, CTSA, DCLRE1B, DEGS1, DRAXIN, FADD, FMN2, FOXO4, FTO, FZD5, GFRA4, GPAM, GPSM3, HAUS7, HDAC9, HECW2, HERPUD1, HMGA2, IL21, IRX1, ITGB2, ITM2C, JPH4, KISS1, KPNA3, KPNB1, LCN1, LIN28A, LNX1, LRPAP1, LSM7, LYN, LYPD8, MAFA, MAP4, MARK4, ME2, MEF2C, MIB1, MKS1, MTTP, MUC1, MYO5A, NEUROD2, NPTX1, NR4A3, OAZ2, ODAM, OR2T5, OR5C1, PAK5, PAX1, PCNT, PDGFRB, PIAS4, PIK3CG, PLCG1, PNPLA3, PPP2R5A, PRKCZ, PSEN1, PSMB2, PTEN, RAB13, RAPGEF2, RCVRN, RELB, RFX3, RGS21, RPS14, RPS8, RPTOR, RRAGD, SEC22B, SEMA6A, SEMA7A, SHMT2, SLC12A5, SLC1A3, SLC33A1, SLFN11, SLITRK6, SMYD3, SNAP23, SOD1, SOX15, SWI5, TAF1, TGIF2, TLR2, TNF, TRIB3, TRO, TSC2, TSPY2, TTK, TUSC3, TWIST1, TXNRD1, TYMS, UBA5, UBE2G1, UBE2J1, UQCRFS1, WNT1, WNT7A, ZBTB7B, ZC3H12A
Column: bt-30-1-98-supple2.xlsx-GO_BP-Unnamed_801

Genes (134): ALKBH8, ALPK3, ANGPTL8, ARG2, ASS1, ATG13, ATP6V1G1, ATP6V1G2, B3GALT2, BAG3, BAK1, BCL2, BMAL1, BMP4, C5AR1, C7, CACNG7, CALCR, CBLB, CCL24, CDC42BPG, CDK5R1, CEP41, CTC1, DEDD, DERA, DHDDS, ECHDC2, EIF6, FAAP24, FASTKD3, FZD3, GAREM1, GPRC5A, GRAMD1B, H4C15, HAVCR2, IL25, KCNJ2, KIT, KLF5, KPNA4, LCN2, LSM8, MCU, MEF2C, MEFV, METTL17, MME, MMP9, MSN, MTX1, MUSK, MYOC, MYOZ1, NAPG, NFATC2, NKX1-2, NOX5, NPTX2, NRXN1, NUP107, NUP214, OCA2, OR14I1, OR1K1, OSGIN2, P3H1, PABPN1, PAX2, PCDH15, PDHX, PDXK, PHACTR2, PIH1D1, PIK3R1, PLA2G4C, PRDM14, PRIM2, PSMA1, PSMB3, PSMD10, PTN, PTPN2, PTPN6, RAB7A, RAD51, RAD9A, RAP1B, RASSF5, RFX4, RIC1, RNF2, RNF43, RNF8, RPS15, RPS9, RTCB, SDC2, SEH1L, SEMA3E, SEMA4C, SF3A2, SH2D1A, SLC12A8, SLC34A1, SLF1, SNAP23, SORD, SPACA5, SPARC, SPSB2, SRRT, SVBP, TAF9, TAF9B, TBC1D14, TLR3, TM9SF4, TNFSF4, TP73, TRIM27, TRIM39, TRIM44, TRPC3, TSHB, TUBA1A, TUBD1, UBE2G2, UQCRH, WNT2, XBP1, XPR1, ZNF703
Column: bt-30-1-98-supple2.xlsx-GO_BP-Unnamed_802

Genes (136): ABITRAM, ACAD10, ACOXL, ACTB, ASPHD2, ATP4A, ATP6V0A1, B3GALT1, BACH2, BMP2, BMPR1A, BSX, C1GALT1, CACNG6, CAMP, CARMIL1, CASK, CASR, CCAR2, CCR2, CD40, CDC23, CENPH, CERK, CPSF3, CRIPTO, CX3CL1, CXCL12, ELAPOR1, ENPP3, EXO1, FBXO31, FMN2, GAL, GDF5, HDAC9, HEPH, IFT20, IKBKG, IPO5, JAK2, KCNJ12, KDM6A, KPNA5, KRAS, LAG3, LAX1, LDLR, LYN, MAP3K1, MAP3K6, MAX, MIA3, MIS12, MMP1, MMP12, MSN, MSX1, MT-ATP6, MYB, NAPA, NCOR1, NDP, NFIA, NMNAT1, NRXN2, OGT, OR5K2, PARP9, PAX3, PELI2, PER2, PHF23, PKD1, PLEKHO1, PLPP1, PPIA, PPP2R3C, PRKAA1, PRKG1, PSMA2, PTK7, PTPN6, PTPRD, RAD17, RAF1, RALA, RARA, RFX5, RGN, RHOJ, RIPOR1, RNF144A, RPS10, RPS15A, RTF2, SCD5, SELP, SEMA4A, SH3RF1, SIGLEC5, SKIC8, SKOR2, SLC11A2, SLC6A3, SOX9, SPOCK1, SPOCK2, SRGN, STMN1, STYXL1, TBX1, TCHP, TCL1A, TCTN1, TET1, TLR4, TNIP3, TPD52L1, TPGS1, TRIM27, TRPC6, TSHR, TTC5, TWIST1, TYRO3, UBE2H, UCN, USP28, VPS16, WDR35, WNT3, XPO1, ZC3H12A, ZEB1, ZNF254
Column: bt-30-1-98-supple2.xlsx-GO_BP-Unnamed_803

Genes (135): AARSD1, ABCG1, ACVR2A, ADIPOR2, ASB4, ATP4B, ATP6AP1, BANF1, BMP5, BMPR1B, C2CD2L, CACNA2D2, CADPS, CALM1, CC2D2A, CCNL2, CD27, CEMIP, COL14A1, COLQ, CREG1, DIRAS3, DISP3, DOCK5, ELOVL1, ELOVL7, EPC1, FAM3A, FBXW7, FEZ2, GOLGA7, HYAL3, IFT57, JUN, KCNS1, KRAS, KRT8, LALBA, LEP, MACROH2A1, MAP3K3, MIEN1, MMP14, MMP2, MPIG6B, MSX2, MT-ATP8, MTMR6, MYC, NCOA4, NEUROD1, NFATC3, NIF3L1, NRCAM, ONECUT3, OR1D4, OR2A42, OR2A5, P2RY12, PABPC4, PAX5, PDGFB, PDPK1, PELI1, PIM3, PKHD1, PLEKHF1, PLPP2, POLR3K, PPP1R9A, PRKAA2, PSMA1, PSMA3, PSMB4, PTGIS, PTN, PTPN11, PTPRC, PTPRJ, PTTG1, PYGO2, RAD21, RANGAP1, RARA, RARG, RASIP1, RCC2, RGS2, RIPK2, RIT2, RNF40, RPS11, RPS16, SDC1, SEMA3F, SERPINC1, SESN2, SETSIP, SFI1, SFRP1, SKI, SKP2, SLC26A5, SLC9A7, SNX17, SOX10, SOX6, SPP1, SQSTM1, SS18L2, SSH3, TBX3, TDO2, TGFB1, TNFSF4, TNN, TNPO1, TRAF2, TRIM5, TRPM4, TRPV4, TSNAX, TSPAN6, TUB, TYROBP, UBE2I, UCP2, USP30, UTY, UVSSA, WDR35, WNT5A, YWHAB, ZNF655, ZNF830
Column: bt-30-1-98-supple2.xlsx-GO_BP-Unnamed_804

Genes (137): ALKBH1, ARHGAP17, ARRB2, ASAP3, ATP6V0D1, BAG6, BAK1, BAX, BCL6, BCL7A, BMP15, BMP2, BPY2, BRCA2, C1QBP, CCR2, CD28, CDK13, CFC1B, CMTM6, COPS7B, CRACR2A, CUL7, DEFA1B, DYNC1LI1, ENPP2, EOMES, FEZ1, FOSL1, GADD45B, GPRC5B, HES3, HNF1B, IL18RAP, IPO5, ITCH, JUNB, KAT14, KDM6A, KEAP1, KLHL22, LAMP1, LDB2, LEPR, LHB, LONP2, LPO, MAN2A2, MAP3K4, MAPK3, MCM2, MMP3, MNT, MRPL14, MT1X, MT3, MTM1, MYH10, NABP2, NDNF, NEUROD2, NFATC4, NIN, NPL, NR1D1, NR4A3, NRL, NSMAF, OPA1, OTOP2, PABPC1L, PANK2, PAX6, PDGFRA, PI4K2B, PKP1, PLPP3, PLXNA3, PML, PPP1R26, PRKAB1, PRR7, PSMA4, PSMB5, PTPRF, RAD23A, RAP1A, RARG, RGS2, RGS4, RHOA, RLF, ROBO3, RPS12, RPS17, SDC4, SEMA6A, SEMA6D, SEMG1, SIGIRR, SKP1, SLC39A10, SLC9A1, SLFN11, SLIT1, SPAG11A, SPARC, SPRY4, STIM2, SV2A, TAOK1, TESMIN, TMBIM6, TMEM11, TMEM161A, TNF, TNRC6C, TRAF6, TRIM24, TSPY1, UBE2L3, UBE2L6, UBE2V2, ULK4, USP17L2, VCAM1, VDR, VTCN1, WBP11, WNT6, WNT7A, YWHAE, ZC3HAV1, ZCCHC3, ZNF335, ZP4, ZPR1
Column: bt-30-1-98-supple2.xlsx-GO_BP-Unnamed_805

Genes (137): ADGRB2, AKIRIN2, AKR1C3, ARF4, ARHGEF10, ASIC1, ATP2C2, ATP5F1A, ATP6V1F, ATP7A, AXIN1, BCL3, BMP6, C6orf120, CCAR2, CCND1, CD200, CDY1, CEMIP, DCAF5, DSCC1, FAT4, FCN3, FGF23, FGFBP1, FZD1, GPAM, GRAP2, IL18R1, JUND, KLHL12, KMT2D, KRT18, LBP, LEF1, LETM1, LHCGR, LOC102724197, LUC7L3, MAN2C1, MAP3K5, MAPK7, MAPKAPK2, MCM3, MFAP5, MMP7, MRPS26, MT3, MTAP, MTMR2, MVP, MX2, MYH9, MYO5A, NCF1, NCK2, NDRG4, NF1, NFE2L3, NFIB, NRTN, OR2T27, ORAI1, OTUD5, PAX7, PDGFRB, PDPK1, PER2, PGAP1, PINK1, PKMYT1, PKP2, PLCH2, PPM1A, PRDM1, PRDM14, PRKAA1, PRKAB2, PSMA2, PSMA5, PSMB6, PTGS2, PTPN1, PTPRC, PTPRJ, PTTG1, PXN, RAD51, RAP1B, RB1CC1, RGS4, RHAG, RHOG, RNASEL, RNASET2, RNF125, RORB, RPS13, RPS18, SEMG2, SENP7, SFRP2, SLC25A32, SLC39A13, SLIT3, SMYD3, SNAI2, SPI1, SPTLC3, SYNJ1, TAF3, TBC1D7, TEK, TFEB, TIPE3, TLR1, TNFRSF1A, TNFRSF4, TRIM46, TRPV1, TSG101, TTK, TUG1, TWF1, UBE2N, UIMC1, ULK1, VCL, VCP, VDR, WNT7A, WNT7B, YWHAG, ZFAND1, ZFP36L1, ZNF703, ZNRF1
Column: bt-30-1-98-supple2.xlsx-GO_BP-Unnamed_806

Genes (134): AAAS, ABCE1, ABHD13, ACD, AGPAT5, ASB1, ATP1A2, ATPAF1, BCL2, BMP6, BMPR2, BSN, C5, CALM3, CASP8, CATSPER4, CAV1, CD19, CDK12, CENPS, E2F8, ELL3, FER1L6, FERMT1, FGFRL1, FKBPL, FYCO1, FZD4, GHRL, GP6, GPRC5B, HELT, HERPUD1, IQCB1, IQGAP1, JCAD, JUP, KLK14, KRT18, LAMTOR3, LCN2, LGALS1, LRRC4B, MAN2A1, MAOB, MAPK8, MCM4, MEN1, MGME1, MICALL2, MMP8, MRPS24, MT-CYB, MTAP, MYBPC3, MYO6, NCOR1, NDFIP1, NFIC, NR1H4, NTF3, OPRK1, OR2B8, OR2T35, P2RX6, PAX9, PBLD, PHF23, PINK1, PIWIL1, PLAU, PPM1B, PPP1CC, PPP1R12A, PRAMEF14, PREX1, PRKAA2, PRKACA, PSMA3, PSMA6, PSMB7, PTPN11, PTPN2, PTPRJ, PTPRN2, RAB17, RAD51C, RARA, RBP4, RGN, RGP1, RGS7BP, RHAG, RHCE, RHOU, RNASEL, RNF125, RORC, RPS14, RPS19, SBK1, SEMA3F, SLC12A6, SLC7A5, SLX4, SOCS1, SOCS2, SPATA31A3, SRC, ST3GAL5, STAT1, SYNJ2, TCF7, TFF1, TLR2, TMEM216, TNFSF4, TP53, TSPAN10, TTC5, UBASH3B, UBE2V1, UNC119, UXS1, VANGL2, VEGFA, VSNL1, WASHC2A, WNT2B, WNT7B, WRAP53, XDH, YWHAH, ZC3H12A
Column: bt-30-1-98-supple2.xlsx-GO_BP-Unnamed_807

Genes (134): ACER3, ACP3, ACSBG2, ASTL, AURKB, BBS4, BCR, BMP7, C5AR1, C9orf78, CCNB1, CD80, CD84, CD9, CDC123, CDK5RAP3, CDKL3, CEACAM6, CEP135, CLK4, CUL4B, CWH43, DRGX, DYNLL1, EEA1, EPCAM, EPM2A, FBXL15, FBXL20, FEZF2, FXR1, FZD3, FZD8, GDF6, GFRA4, GHRL, GSDMD, H3C13, HAMP, HASPIN, HELB, IFT25, INCA1, IRS2, KARS1, KCNAB2, KCNG4, KCNQ4, KCNS2, KMT2D, LGALS9, LRIG2, MAN2B1, MAP2K5, MCM5, MEF2C, MET, MGAT5, MRPS15, MT-CYB, MT-ND3, MUC21, MYH10, NAB2, NCOA4, NCOA5, NCOR2, NFATC1, NFIL3, NTF4, NUP210L, OPRL1, OR2A7, OR4A47, PBX1, PELO, PER2, PLEKHG2, PLG, PLIN5, PPP2CA, PPP4R4, PRKACA, PRPF40A, PSMA4, PSMA7, PSMB8, PTBP1, PTN, PTPRS, PTX3, PXDN, RAB29, RAB9B, RAD51B, RARB, REL, RET, RGN, RHCE, RHD, RHOB, RNF4, RPL10, RPS15, RPS20, RTEL1, RUNX1, SCO2, SCRT1, SDHAF2, SLAMF1, SLC10A2, SMOC2, SNAI2, SOD1, SPATA31A5, SRD5A1, STAT3, TCF7L2, TGFB1, TLR3, TM9SF4, TOMM20L, TP73, TYMS, UBE2A, UBE2V2, VEGFC, VIL1, WFS1, WNT8A, WNT9B, YWHAZ
Column: bt-30-1-98-supple2.xlsx-GO_BP-Unnamed_808

Genes (130): ACLY, ACOD1, ACOX2, ALX4, AP3D1, ARHGEF10L, ARHGEF5, ASIC3, ATP2B2, BAIAP3, BAX, BMP3, BMP8B, BRCA1, CASP3, CAV1, CBL, CD86, CDK16, CENPH, CHD6, COLEC12, CRIPTO, CROCC, CRTAC1, DGAT1, EIF2AK2, EIF2B4, ERAP1, ERRFI1, EZR, FAM20C, FAM50A, FNIP1, FSD1, GATB, GGH, GPR68, H2AC25, HEPH, HKDC1, IGSF8, IMMP2L, KCNAB1, KCNS3, KDR, KITLG, KREMEN1, LAMTOR1, LATS1, LCN2, LDLR, LIPA, MAP7D1, MBD3L4, MCM6, MELTF, METTL14, MFNG, MMP9, MOK, MRPS11, MTA2, MTHFR, MYD88, MYO1C, MZB1, NAP1L2, NFATC4, NFIX, NPLOC4, OAZ3, OPRM1, OR4C45, PARVG, PBX2, PDCD1LG2, PHACTR4, PKIA, PLEK, PPM1B, PSMA5, PSMD6, PTEN, PTPN3, PTPRC, RAC1, RARG, REG1A, RFX2, RHD, RHOB, RNF128, RPS14, RPS15A, RPS21, RPS3, SCIMP, SCYL1, SESTD1, SGK1, SKAP1, SLAIN2, SLC11A1, SLC25A19, SLC35C1, SPHK1, SPIRE2, SRCIN1, STAT5B, TAC1, TGFBR3, TIPE3, TLR4, TNMD, TPD52L1, TRIM67, TSPY3, UBA52, UBE3A, UBL7, UGGT1, VASH2, VCAM1, VHL, VSIR, WNT5A, WNT8B, WRN, ZIC1
Column: bt-30-1-98-supple2.xlsx-GO_BP-Unnamed_809

Genes (136): ACAT1, ACOX3, ACSF2, ACTC1, ACTG1, ADGRB3, ARRB1, B4GALT4, BCL9, BMPR1A, CACNA1A, CALR, CAMK4, CASK, CBFB, CBLL1, CCDC88A, CCNB2, CDC16, CEP57, CHRNA6, CLEC1B, CTR9, CUL4A, ECSCR, EIF2B3, EIF4H, ENHO, FOSL1, GHRL, GPRASP3, HAUS3, HES5, INCA1, KCNB2, KIF2A, KITLG, LDLR, LEP, LIPC, MAP1S, MAS1, MBD3L3, MCM7, MFN2, MID1, MIF, MMP10, MMRN2, MRPS11, MRPS9, MT-ND1, MUL1, MYH6, MYO1D, NBN, NDC1, NDUFC2, NEURL1, NFKB1, NME8, NRARP, NTN1, NTRK1, OBSCN, OR51T1, OR5H14, PBX3, PCYOX1L, PIK3R1, PLCXD1, PRKACB, PROS1, PSMA6, PSMB1, PSMB9, PTGS2, PTPN6, PTPRK, PTTG1, PVR, RAC2, RAD51D, RARRES2, RELA, RIC8B, RLN2, RPS16, RPS23, RPS27A, RPS6KA3, SEH1L, SEMA4A, SERPINF1, SERPINF2, SESN2, SH3GL2, SHISA6, SLC25A19, SLC35F6, SLC5A7, SLC67A1, SLC6A5, SLPI, SMARCC1, SOX14, SREBF1, STATH, SUMO1, SUSD4, SV2A, TACSTD2, TBX1, TH, THOC3, TNMD, TRAF2, TREM2, TRIP13, TSPY4, TYRP1, UBB, USP45, VAMP8, VEGFA, VLDLR, VNN1, VPS18, WASL, WFDC1, WNK1, WNT11, XBP1, XRCC1, ZBTB47, ZFYVE28
Column: bt-30-1-98-supple2.xlsx-GO_BP-Unnamed_810

Genes (135): ACTA1, ACTN4, ADM2, AGRN, ANKRD27, ARF6, ARID1A, ARID4B, ATP2C2, AVPR1A, B4GALT3, BAK1, BCL3, BECN2, BMP4, BMPR1B, CACNA1C, CAPZA3, CARS1, CASP8, CAV3, CCNE2, CD34, CDC73, CEP72, CHMP6, COPS2, COX7A2L, CPNE3, CXCL9, DCSTAMP, EIF2B2, ENC1, FCHSD1, FGF23, GALNT16, INKA1, KCNK15, KIF5A, LGALS3, LGALS9, LGMN, LIMS2, LMO1, LRFN1, MAB21L1, MAT1A, MDM2, MGST2, MIF, MMP11, MRPL11, MRPS6, MT-ND4, MYO5A, NAE1, NAF1, NCK1, NECTIN2, NEU1, NGF, NTNG2, NTRK2, OR51A4, OR51E2, OR5H15, ORAI3, P2RX1, PAK1IP1, PCARE, PCBD1, PEX19, PHF14, PI4K2A, PIGZ, PLRG1, PLXNA1, POGLUT1, POLR2A, PRDX2, PRKAG1, PRR5L, PSMA7, PTGS2, PTPN3, RAB11FIP4, RAC3, RANBP1, RELB, RIF1, RORA, RPS17, RPS19, RPS24, RREB1, SEMA4A, SERPING1, SFRP1, SHC1, SIGIRR, SMARCD3, SMO, SNAI2, SRP14, STK26, STX11, SYT17, TBL1X, THBD, THRAP3, TLR7, TMIGD1, TNFRSF12A, TONSL, TRAF5, TRPT1, TSPY8, UBA6, UBC, UBE2I, UBQLN4, UCHL1, ULK2, VAMP8, VEGFB, VKORC1, WFS1, WNT2B, WNT3, WNT3A, XK, XRCC5, ZFHX3, ZFP36L2, ZNF830
Column: bt-30-1-98-supple2.xlsx-GO_BP-Unnamed_811

Genes (131): ADAM22, APPL2, ARG1, ARL6, ATM, ATP8A2, B3GALT4, BAX, BCL6, BMPR2, CACNA1D, CALCR, CALM3, CALR, CAMSAP3, CCP110, CD320, CEP97, CGB7, COPS3, CPNE1, CUL4A, DCAF1, DGAT1, DTNBP1, EDEM3, EIF2B5, ELOVL3, EPCAM, EXOSC9, FAM110C, FTO, GFRAL, GORASP1, GRHL2, H4C9, HCN2, HGS, HPS4, IDNK, INTS13, KIF5C, LAMTOR4, LBH, LGALS3BP, LHX1, LNPEP, LOC102724197, LUC7L, MAP3K20, MAP3K9, MARCO, MDM4, MIF, MLLT6, MMGT1, MMP12, MRPS5, MT-ND5, MYO1C, MYO5B, MYOT, NEUROD1, NFX1, NKX3-1, NLRC4, NR1H4, NTRK3, OR51A2, OR5K3, P2RX3, PCBP1, PIH1D1, PINK1, PLEKHA1, PLEKHG6, POLR2B, POLR3D, PPP1R3B, PPP2R5B, PPT1, PRTN3, PSMB10, PSMB2, PTK2, PTPN11, RAD21, RARA, RBX1, ROBO3, RORB, RPS18, RPS25, RPS27A, RXRA, SEC16B, SERPINF1, SFRP1, SLC27A1, SLF2, SLITRK6, SMAD1, SMARCA1, SMDT1, SMO, SPTBN5, SRP19, STC2, STK3, TLR5, TMBIM6, TRAF6, TRIB3, TRIM4, TRIP13, TSPO, TTBK1, UBE2L3, UBE2L6, UBE2N, UCHL3, UGGT1, UPF1, VEGFC, WNK3, WNT2, WNT5A, WNT9A, YWHAE, ZNF354A, ZNF462
Column: bt-30-1-98-supple2.xlsx-GO_BP-Unnamed_812

Genes (132): ACD, ACTN1, AP1M1, ARF4, ARL5C, B3GALNT1, BBS4, BCL10, BCL2L1, BDKRB1, BMP5, CA2, CACNA1E, CACNA2D4, CACTIN, CCNE1, CCNJL, CD40LG, CDC45, CDK5RAP2, CDON, CEP72, CTNNBIP1, CUL2, DCUN1D2, DEDD, EIF2S2, EXOC4, FASTKD1, FASTKD3, GPR68, GREB1L, HAMP, HDAC9, HRH4, IFT140, KCNE2, KCNK5, KIF18A, KIF25, KIT, KLF10, KMT2D, LGALS8, LIF, LOX, MAP3K10, MAP3K9, MAT2A, MCOLN3, MECP2, MEIKIN, MGME1, MIER1, MMP13, MRPL41, MT-ND6, MYO5A, MYO6, NEDD9, NEURL1, NEUROG1, NKD1, NKX3-1, NKX6-1, NTN3, NUGGC, OR5K4, P2RX4, PENK, PGM2, PICALM, PID1, PLXNA2, POLR2C, PPIL3, PRKAR1A, PSAP, PSMB1, PSMB3, PTK2, PTPN6, RAD1, RALA, RB1, RHOT2, RPS19, RPS26, RPS6KA1, RPTOR, S100A1, SAMD5, SESN2, SFRP2, SHH, SIX4, SLC12A6, SLC24A1, SLITRK2, SMAD2, SMARCA2, SMARCC1, SMPD3, SNAI1, SNCA, SNX4, SOX17, SRP54, STK4, STRA6, SYT3, TECTA, TEK, TET1, TLR8, TMEM203, TOMM40L, TRIP12, TRIP6, TRPM1, TSPAN6, UBE2V1, UBE3A, UFD1, USP44, VIP, WLS, WNT3, WNT7B, WNT9B, YWHAH, ZMYND10
Column: bt-30-1-98-supple2.xlsx-GO_BP-Unnamed_813

Genes (134): ABCB11, ALKAL1, ARF6, ARRB1, ATG13, ATP6V1D, B3GALT2, BAK1, BCL10, BNIP3, BRAF, C15orf62, C1QA, C5, CA7, CACNB3, CALM1, CAMK2A, CD44, CDYL, CITED1, CNOT8, COASY, CPPED1, CUL1, DIABLO, DPH6, EOMES, ESRP2, EXOSC10, FOXP3, G6PC2, GPR173, H3C1, HELB, HERC3, HLTF, IFT122, INTS13, KCNAB3, KDR, KIDINS220, KPNA3, LGALS9, LIMS1, LONP2, LPL, MAP3K10, MAP3K11, MAP3K13, MDH1, MEIS2, MMP14, MMP9, MRPL40, MTR, MYO7A, MYOD1, NCF1, NCOA3, NEK1, NF1, NHERF1, NKD2, NKX6-1, NNAT, NUDT19, OPRPN, OR2T2, OR6C65, P2RX5, PARVA, PF4, PGAM2, PHIP, PIP4K2C, PIP4P2, PLAC8, PLEKHB1, PLXNB1, PPP1R1B, PPP3CA, PSMB4, PSMC1, PSRC1, PTK6, PTPA, PTPN14, RALB, RASL11B, RBBP4, REG1A, RFX2, RIPK1, RNASEH2B, RNH1, ROR1, RPF2, RPS20, RPS27, RPS6KA3, RRAD, S100A8, SALL2, SCO2, SEC16B, SELENOK, SFRP2, SGK1, SHOX2, SLC25A23, SMAD3, SNX4, SOD1, SPANXB1, SPTBN4, STK11, STK24, TERT, TFAP2A, TIAM1, TPGS1, UBQLN4, UCHL1, UCN, USP4, VIPR1, WNT10B, WNT5A, WNT5B, WT1, XKR9, ZIC1, ZNF536
Column: bt-30-1-98-supple2.xlsx-GO_BP-Unnamed_814

Genes (132): ABCC8, ACVR2A, AXL, B3GALT1, BANK1, BCL6, BCO2, BMP6, BNIP3L, C5AR1, CACNA1A, CACTIN, CCAR2, CD4, CD47, CDK5RAP2, CDY2A, CHMP6, COX5A, CPSF2, CREB3L2, FBXW7, FZD7, GPR65, GRHL3, H2AC25, H3C13, H3C4, HDAC4, HERC2, HIP1R, IL1R2, INIP, KIAA0586, KRT1, KRT2, LIPA, LLPH, LMNA, LPO, MAD2L1, MAP3K11, MAP3K15, MARK4, MAVS, MCCC1, MDH2, MEN1, MGAM, MLLT1, MMP15, MRPL38, MTM1, MTMR8, MYB, MYO10, MYOG, NFE2L2, NFKB1, NLRC5, NMB, NODAL, NR4A3, NRIP1, OR2T5, OR6C68, P2RX7, PABPN1, PALS1, PDCD1, PDHX, PGC, PGF, PIAS1, PLXNB3, POLR2D, PPP3CB, PRKAR1A, PROK2, PSMA3, PSMB2, PSMC2, PTPRB, RAB11A, RAC1, RANBP1, RBBP7, RELA, RGPD5, RHOA, RHOG, RNASE7, RND2, ROR2, RPS21, RPS27A, RYR1, S100A9, SALL1, SAPCD2, SFRP5, SHH, SLC33A1, SLC4A4, SMAD4, SMARCA4, SOS1, SOST, SPANXA2, SRP68, TAOK2, TFAP2A, TGFBI, TICRR, TIMP1, TMEM108, TNFAIP3, TNFSF13, TRIM46, TRPV2, TWF1, UCP1, UQCC3, USP1, USP27X, VEGFA, WNT1, WNT7A, WNT9A, XRCC2, ZC3H14, ZIC2
Column: bt-30-1-98-supple2.xlsx-GO_BP-Unnamed_815

Genes (133): ABCB1, ABCC1, ABCF3, ACTR3C, ACTR8, BAK1, BLOC1S4, BMP15, BMP7, C1QB, CACNA1C, CALR, CAV1, CBR1, CCNQ, CDC42SE1, CDH24, CELSR1, CFB, CHFR, CKAP5, COPS2, EDA2R, EZR, FKBP6, FNIP2, FZD5, FZD8, GDF6, GNG2, H3C3, HAP1, HERC1, HNRNPM, ITIH5, KDM5D, KMT2A, KRT10, KRT16, LALBA, LAMA5, LMO1, LPCAT1, LRP1, LRP2, MCFD2, MCPH1, ME1, MED31, MIF, MMP16, MMP8, MOB2, MRPL36, MTNR1B, MYO1C, MYOZ1, NDUFAF5, NFKBIA, NKX3-1, NODAL, NONO, NR4A2, NR4A3, NSUN4, OR14I1, P2RY6, PARP10, PGK2, PICK1, PLA2G10, PML, PPP1R12A, PRKAA1, PRKCD, PSMB3, PSMB5, PSMC3, PTPN13, PTPRM, RAB3A, RAC2, RAD21L1, RAP1A, RASAL1, RBBP8, RBM11, RGS9, ROBO1, RPL14, RPS23, RPS28, RPTOR, RREB1, RYR2, SERPINB12, SERPINE2, SIAH1, SIGLEC16, SLA2, SLC4A5, SLF1, SMAD3, SMAD6, SMARCB1, SNAP23, SNCA, SOX1, SPARC, SRGAP2B, SRP72, SYT4, TBC1D19, TFAP2B, TH, TIMP4, TNFRSF14, TRAPPC4, TTC17, TTYH2, TXN, UCP2, UPF1, USP47, VCP, WNT2, WNT7B, XBP1, ZBTB7A, ZC3H12A, ZEB2, ZIC1, ZIC3
Column: bt-30-1-98-supple2.xlsx-GO_BP-Unnamed_816

Genes (133): ACAD11, ACTN2, AFDN, ALDH5A1, AMBRA1, ARID1A, ARK2C, ART4, ATP6V1D, AVP, AVPR1B, BAX, BMF, BRD9, BTRC, C1QC, CACNA1D, CACNA2D2, CAV3, CDH22, CFAP44, CPTP, DEFB132, E2F8, EP400, EVL, EXOSC5, F2RL3, FOXJ2, FXYD5, FZD9, GADD45GIP1, GDPD5, GET3, GPAA1, GRHL3, H3C6, HOOK3, IMPACT, ISL2, IST1, KCNK6, KCTD8, LAMP1, LCK, LMO2, LRP6, LUM, LY6G6D, MAFG, MINK1, MKI67, MMP17, MMP9, MORN2, MRPL34, MUC1, MYO5A, NAA15, NAPA, NASP, NCBP1, NGF, NKX6-1, NMUR2, NOS1, OGT, OR51E2, OR5K2, PCBP3, PCYT1B, PGM3, POLR2E, PPM1F, PRAMEF12, PRR5L, PSMB6, PSMC4, PTK6, PTPRC, PTTG1, RAC1, RAF1, RASL11A, RB1, RBL1, RECQL5, RET, RHOA, RIPK2, RIPOR1, RNASEL, ROBO2, RPAIN, RPS24, RPS29, RXRA, RYR3, SATB1, SERPINB4, SERPINE2, SERPINI1, SHFL, SLC11A1, SMAD4, SMARCA4, SMURF2, SOS1, SOX4, SPN, SRSF6, SST, STBD1, STRADA, TAL1, TGFB3, THRB, TIGD5, TLR2, TRAF7, TRIP13, UBA52, UCP3, VHL, VRK2, WNT10B, WNT5A, XRCC2, ZBTB16, ZBTB24, ZC3H12A, ZIC3, ZNF593
Column: bt-30-1-98-supple2.xlsx-GO_BP-Unnamed_817

Genes (132): ABCE1, ACE2, ADAMTS2, AJUBA, AMIGO1, ARR3, ARRB2, ASCL1, ATF4, ATP5F1B, ATXN1, AXIN1, BCL2L1, BEND3, BIN2, BMP8B, BPI, BRSK1, C1R, CAMKK1, CBFA2T3, CCL3L3, CD58, CDK5RAP2, CEACAM1, CEP290, CNOT3, DCDC2, DRGX, FA2H, FADD, FBXO38, FGD6, FZD3, GALR2, GPR15LG, GSTO1, H2BC11, H3C1, H3C11, HES5, IL20RB, KCTD4, LACRT, LBH, LCP2, LMO7, LPL, LRP5, LXN, ME2, MMP19, MMP8, MNAT1, MOB1B, MRI1, MRPL32, MTMR1, MVK, MYOD1, NEDD4, NGFR, NIBAN2, NNAT, NOS2, NUP85, OGDH, OR2A42, OTOP2, OVOL2, P2RY12, PCGF2, PGLYRP1, PGR, PI4K2A, PIK3C2A, PIWIL1, POLR2F, PPP2CA, PPT1, PRAMEF8, PSMB4, PSMB7, PSMC5, PTPRD, PTPRJ, PTPRN, RAD9A, RAE1, RAG1, RBL2, RECQL4, RFK, ROCK1, RPS25, RXRB, S100A1, SCGB1A1, SCO1, SELENOS, SERPINB9, SFI1, SIGLEC5, SMARCB1, SMARCC1, SMPD4, SNX6, SOX17, SOX9, ST8SIA2, STPG1, TAOK1, TBX1, TGFBR1, TIMP3, TLR3, TMEM231, TRIP12, TYRO3, UBB, VPS25, WFS1, WNT11, WNT5A, WNT7A, XRCC5, YBEY, ZBTB5, ZBTB7B, ZNF148, ZNF236, ZNF598
Column: bt-30-1-98-supple2.xlsx-GO_BP-Unnamed_818

Genes (136): ACOD1, ACTB, ACTN2, ADAMTS1, AKAP6, ALKBH7, ARNT, ARRDC3, ATP6V0A4, ATP6V1F, BBS4, BCL11B, BMP2, BMPR1A, BRSK2, C1S, CACNG7, CASP3, CBL, CCL5, CCND1, CCNF, CD84, CD9, CDADC1, CNTN2, DCUN1D5, DHRS11, EAF2, EEF1E1, EIF1AY, FBXO31, FEZF1, FGFRL1, FUZ, GALR2, H3C4, H3C8, HIF3A, KIAA1586, KIF18A, KLK14, LAMP2, LEP, LIMA1, LMX1A, LONP1, LPO, LRP8, LRRC52, LRRC61, MAPKAPK2, MAS1, MECP2, MLF1, MMP9, MOS, MRPL11, MYC, MYOG, NBL1, NCBP3, NKX3-1, NKX6-2, NMB, NOTCH1, NR1H2, NR2E1, NT5M, OMG, OR2T27, PARP10, PCK1, PDGFA, PI3, PIK3C3, PIM1, PNN, POLR2G, PPFIA1, PPP2CB, PRAMEF17, PRKAA2, PRKAR2B, PRKCD, PSMB5, PSMB8, PSME3IP1, PTPRN2, PTPRR, PTPRS, PZP, RAD51, RAP1A, RB1CC1, RHOA, RHOB, RIOK3, RNF8, RORA, RPL10A, RPS26, RXRG, S100A6, SCN1A, SDCBP, SGK1, SH3TC2, SLC30A1, SMAD6, SMARCC2, SOCS5, SOX11, SRC, STAM, STAR, STRADB, STRIP2, TACSTD2, TBC1D2, TBX20, THBS1, TIMM29, TLR4, TMEM107, TNFRSF17, TRIM11, UBC, USP3, WNT10B, WNT7A, WRN, XCL1, YY1, ZAP70, ZBTB16
Column: bt-30-1-98-supple2.xlsx-GO_BP-Unnamed_819

Genes (131): ACSBG2, ACTR8, ADAM12, ANO7, ARHGAP22, ATG5, BAX, BMPR2, BTG2, C2, CALM2, CCL19, CD19, CD1A, CDC23, CDHR5, CDK1, CENPW, CERS5, CHCHD10, CHD1L, CREG1, CT45A6, DPM1, GAL3ST1, GNPAT, H3C12, H3C3, HHIP, HOOK3, HSD17B8, IKBKG, IL18RAP, IL21, ITGB1BP1, KDM8, KLK12, LAMP1, LGALS9, LONP2, LTF, MAFA, MAG, MATK, MGAT1, MLH1, MMP15, MRE11, MRPL9, MYOC, NASP, NCBP1, NCKIPSD, NCOA3, NDEL1, NDRG4, NEFH, NME1, NOTCH3, NPY, NQO2, NR1H4, NTNG2, OMP, OPN1LW, OR2T35, OTUD7B, PCDHGA8, PDGFB, PIDD1, PIK3CG, PIN1, PLXNA3, PPP2R1A, PRCP, PRDM1, PRKAB2, PRKCE, PRR11, PSMB6, PSMB9, PSMC6, PTK2, PTPN1, PTTG1IP, PTX3, RAF1, RGS10, RHBDF2, ROBO1, RPS27, RPSA, SAFB, SCN1A, SCN1B, SDF2, SERPINB5, SH3GL2, SHANK3, SHISA8, SKI, SLC30A2, SLC5A6, SMARCD1, SMN1, SP3, SPTBN1, ST13, STAT1, STK24, SYT7, TBX2, TIMP1, TNF, TRIP13, TUB, UBB, UBE2I, UBE3B, UBL5, USF1, WDR48, WNT4, WNT7B, WT1, WWC3, XBP1, ZBTB17, ZC3H12A, ZFP36, ZNF691
Column: bt-30-1-98-supple2.xlsx-GO_BP-Unnamed_820

Genes (135): ACOT13, ACSS1, ARL13A, ARRB2, ATF3, ATF4, AVPR1A, BAX, BCL2, BMAL1, C3, C5AR1, CACNA1I, CALHM6, CALM3, CAMK2B, CAPRIN2, CASP6, CCDC88C, CCN3, CCT6A, CD1B, CD28, CD74, CLDN22, CLOCK, COL18A1, CPAP, CT45A1, CTSF, DNAJA3, DPM2, ERMN, FNIP2, FOXL2, FOXO4, GGTLC2, GNPAT, H3C10, H3C6, IFITM1, IL18R1, ITM2C, KCNG4, KIAA0753, KNL1, LIF, LIN7A, LMO4, LRP1, MAGEA3, MAZ, MGST2, MKRN3, MMP16, MRPL1, NCK1, NEFL, NEK11, NKX1-2, NMD3, NME2, NODAL, NOTCH4, NOX5, NR1D2, NRIP1, NUP214, OPA1, OR4A47, PHOX2A, PIGV, PIK3R1, PITX3, POLR2H, PPP1R9A, PRDM12, PRDM16, PRF1, PRKCA, PSMB7, PSMB8, PSMD1, PTPN2, PYGL, RAB14, RAD1, RAF1, RAG1, RARA, RNF103, RNF112, RNF123, ROCK1, RORA, RPS27A, RPS7, S1PR2, SALL2, SCN1B, SCN2A, SERPINE2, SFTPD, SHC1, SKIL, SLC25A27, SLC30A3, SLC45A1, SLIT2, SMARCD2, SMN2, SRC, STAR, STAT3, STRADB, TBPL1, TBPL2, TBX5, TLE1, TMEM138, TMIGD1, TNFAIP3, TTBK1, UBE2A, UBE2N, UBE3D, VDR, VPS25, VTCN1, WNK1, XCL1, XDH, XPA, ZAP70, ZNF16
Column: bt-30-1-98-supple2.xlsx-GO_BP-Unnamed_821

Genes (135): ACTA2, ACTN4, ACVR2B, ADGRB1, AKT1S1, ASIC3, ATF4, BABAM2, BMP4, BSX, CA2, CACNA1C, CACNA1H, CAPN2, CAPZA3, CASP7, CD1C, CDK5RAP3, CEP295, CES2, CLOCK, CLSTN3, CNBP, CNOT9, CNTN5, CTRB2, DDRGK1, DERL3, DGAT2, DOCK10, EIF2AK4, EIF2B4, EPPIN, FABP9, FAR2, FARP2, GAL, GPATCH3, GPRC5D, GZF1, H2BC12, H3C11, H3C2, HMGA2, HSP90B1, IQGAP1, ITM2C, JCAD, KCNK4, LCP1, LIMK1, LMX1B, LSP1, LYN, LZTS2, MAG, MAL, MCC, MESP1, MGST3, MMP17, MNAT1, NCK1, NDRG4, NEUROD1, NOS1, NOS2, NOVA1, NPAS1, NR2E1, NSUN4, NUCLEOLIN, OPCML, OPN1MW2, OR4C45, OTUD7B, PAX8, PDGFA, PDGFRA, PINK1, PKD1, PKM, PLA2G2A, PLA2G7, PMPCB, POLR2A, POLR2I, PPP2R5B, PRDM14, PRG2, PRKCI, PSMB9, PSMD2, PURA, PXN, RAG1, RANBP2, RARRES2, RDX, RECQL5, RHOC, RIOK2, RORA, RORC, RPS28, RRAS, SALL1, SCN2A, SCN2B, SEL1L, SELENOK, SLC25A46, SLC30A4, SLITRK2, SMARCD3, SNAP25, SNX3, SOCS3, SPTBN4, SRC, SREBF1, ST6GALNAC5, STAT1, STAT6, TBX6, TP53, TRPV4, TUBAL3, UBE2B, UBE2V1, USP17L8, VGF, XRCC2, YWHAB, ZFAND1
Column: bt-30-1-98-supple2.xlsx-GO_BP-Unnamed_822

Genes (133): ACCS, ADIPOR2, AGK, ALX1, ASAH1, ASIC1, ATP5F1C, ATP6V1G1, BCL2, BCL2L1, BORA, BRK1, CACNA1G, CACNA2D1, CALR, CASP8, CCDC88A, CCNB2, CCNE2, CD19, CD1D, CD44, CD46, CD84, CGB7, CNOT6, CX3CL1, CXCR4, DDX60, DYNC2LI1, EFCAB7, EIF2B3, ELMO2, ELMOD1, ERBIN, FEZF1, GORASP1, H3C8, H4C1, HECW2, HES7, IL23A, KCNB2, LEP, LIMK2, LTA, MAGEF1, MAPT, MICALL2, MLXIPL, MNAT1, MNT, MRPL44, MTMR9, NBL1, NCK2, NDUFA9, NEDD4, NEMF, NF1, NOTCH1, NPAT, NPPA, ONECUT3, OPHN1, OR5H14, PCGF2, PKD2, PLA2G2A, PLA2G5, PNN, POLR2B, POLR2J, PPP2R5C, PSMB10, PSMB8, PSMD3, RAB1B, RAF1, RALB, RAP1A, RAPH1, RB1, RBBP7, RECQL4, RGL3, RHOU, RIPK1, RIPOR2, RNF8, RORB, RPL3, RPS29, RS1, SCN2B, SCN3A, SF3A2, SGCD, SH3RF1, SLC10A3, SMAD3, SMARCE1, SNCA, SOCS2, SOHLH1, SPAG6, SRF, SRMS, SSH2, STAT2, SULT1A3, TBXA2R, TMF1, TP73, TRAF3, TRIM5, TRIM67, TRPV1, TULP1, TXLNG, UCN, USP17L7, VSTM5, WFDC1, YWHAE, YY1, ZBTB16, ZFAND5, ZFYVE28, ZKSCAN3, ZNF16, ZNF674, ZSWIM4
Column: bt-30-1-98-supple2.xlsx-GO_BP-Unnamed_823

Genes (134): ABCC8, ADAMTS9, ALDH1A2, ALS2, APOL1, ARRB2, ASPH, ATM, ATP2A2, ATP5MF, BLID, BMP5, BRAF, CACNB2, CAPN14, CARD18, CCN3, CD1E, CFAP73, CHP2, CLIP1, CTDSP1, CYRIB, DOCK10, ECSCR, EIF2B2, FBXW7, GDF5, GDF6, GGH, GPR68, GSDMD, H3C12, H4C4, HES3, HSP90B1, INSIG2, ISG15, JMJD4, KCNAB1, KDM5D, KIZ, L1CAM, LGALS3, LIPE, LRP6, LTF, MAP1A, MAP9, MCEE, MCM8, MDM2, MIF, MOS, MST1, NCK1, NDFIP1, NEFL, NEURL1, NGFR, NOTCH2, NPPC, NPRL3, OPRM1, OR5H15, ORAI3, OTULIN, PCDHA9, PICK1, PLAG1, PLAT, PLEKHA1, PODXL, POLR2C, POLR2K, PPP1R1B, PPP1R9A, PRDM12, PRKAR2B, PRKCB, PRKG1, PROK1, PRUNE1, PSMB9, PSMD4, PTK7, PTPN6, PUDP, RABEP1, RALGAPB, RAP1A, RARA, REG1A, RFPL1, RORC, RPLP0, RTN4IP1, S100A1, SCIN, SCN3A, SCN4A, SEC14L1, SET, SHANK1, SHB, SHH, SLC1A3, SLC30A1, SMPD1, SNAI1, SNRPB, SOCS6, SRD5A3, STATH, STYXL1, TBX3, TENM3, TESMIN, TMEM203, TNF, TNFSF12, TRAF6, TULP2, UCP2, VAV1, VEZF1, WASHC5, WNT1, WNT3A, XPO5, ZBTB16, ZFP36, ZFX, ZP3
Column: bt-30-1-98-supple2.xlsx-GO_BP-Unnamed_824

Paper: PMC8724844 (part 120 of 138)
